Paper: PMC8141617
Gene lists read by software from the paper's tables and supplementary files (Rummagene). Names were converted to human gene symbols, whatever the organism studied; row order is not kept.

Column: fcell-09-672890.nxml--Genes
Caption: al., 2015b. These causal genes from GWAS are marked with asterisks in Tables 2, **3**  Common POI-related genes in humans and miceATMBMP15BMPR1A/1BCLPPCSB-PGBD3*CYP19A1eIF4ENIF1*ERCC6FANCAFOXL2FSHRHFM1*MCM8/9*MSH4/5*NANOS3NBNNR5A1NUP107*PGRMC1PRIM1PSMC3IP*SALL4SGO2SOHLH1SPIDR*STAG3*StARSYCE1*WRN
Genes (17): FOXL2 BMP15 FANCA ERCC6 ATM PGRMC1 SGO2 NR5A1 PRIM1 FSHR CLPP NANOS3 SALL4 SOHLH1 CYP19A1 NBN WRN
